Paper: PMC10831110
Gene lists read by software from the paper's tables and supplementary files (Rummagene). Names were converted to human gene symbols, whatever the organism studied; row order is not kept.

Column: mmc6.xlsx-Table_S5-Table_S5_Prognosis_analysis_results_based_on_kinase_activity_inferred_from_PhosphoRS-_and_DeepRescore2-derived_datasets_respectively
Genes (98): CAMK4, CSNK2A1, ROCK2, PIM1, RPS6KA3, MAPK7, MAP3K7, CAMK2G, TBK1, BRAF, CSNK1D, FYN, ATR, CSNK1A1, EGFR, CAMK2A, PRKAA1, RET, DYRK1A, MAPKAPK3, INSR, AKT2, PRKCQ, CHEK1, MAPKAPK5, CDK2, TTK, PRKD2, CDK1, GSK3B, SRC, RPS6KB1, PRKCA, PRKCE, MAPK3, MAPK13, CDK6, CAMK1, PRKCI, CAMK2B, RPS6KB2, MAPK11, LATS2, MAPK12, PRKD1, MAPK1, SGK1, CHEK2, PRKDC, IKBKE, LATS1, CDC7, CDK7, PRKCB, TTBK1, PRKG2, MTOR, DAPK1, MARK2, MAPK8, CDK4, PAK2, AURKB, ABL1, CLK2, MAP3K8, SIK2, HIPK2, ULK1, CDK9, ROCK1, PRKG1, CDK5, PRKAA2, PAK1, NUAK1, PRKCD, PLK1, MAPK14, PRKACA, GSK3A, SRPK1, PLK3, UHMK1, MARK1, PDPK1, AURKA, RPS6KA5, RPS6KA1, PRKCZ, IKBKB, CHUK, AKT1, ATM, PRKCG, MAPKAPK2, MAPK9, DYRK2
